Paper: PMC7304358
Gene lists read by software from the paper's tables and supplementary files (Rummagene). Names were converted to human gene symbols, whatever the organism studied; row order is not kept.

Column: MCS005348Ng.nxml--Chromosome_9_deletion_region_1_190938_genes
Genes (24): LMO7, ALG11, CHAMP1, PCDH8, COL4A1, ATP7B, SUGT1, COL4A2, SLITRK1, IRS2, ZIC5, ARGLU1, KLF12, PCDH17, DACH1, LIG4, DIAPH3, EFNB2, PCDH20, PCDH9, ADPRHL1, RASA3, SPRY2, ARHGEF7

Column: MCS005348Ng.nxml--Chromosome_13_duplication_region_genes_50850492_114364328
Genes (25): SLITRK6, GPC6, GPC5, CKAP2, ZIC2, RNASEH2B, DCUN1D2, PCCA, DNAJC3, SLC9D1, TFDP1, MYO16, DAOA, CHAMP1, NALCN, FGF14, METTL21C, TGDS, CDC16, SPRY2, GRK1, ATP7B, MCF2L, IRS2, COL4A1

Column: MCS005348Ng.nxml--Unnamed_3
Genes (16): GAS6, ZIC2, TMTC4, GPC6, EDNRB, KLF12, CARS2, ERCC5, UPF3A, ZIC5, EFNB2, FARP1, ARGLU1, GPC5, NALCN, OXGR1
